Source: Rummagene, which extracts columns of genes from supplementary tables. Genes are given as human symbols even where the study used another organism, and not in the table's order.

Genes (7): AKT1, CDK4, HDAC9, MDM2, PRRT2, SRC, STAT3
Column: elife04640s001.docx-0-Target
Caption: cell line SkMel-133 was treated with combinations of 12 targeted drugs (Figure 2A, see **Supplementary file 1A**)  (A) Drugs used in perturbation experiments. (B) Proteins that respond to at least one perturbation and exist in models. (C) Perturbation conditions. (D) Predicted G1-arrest response to combined targeting of c-Myc and other nodes (Perturbations on c-Myc + X). (E) Statistical validation of perturbation models. (F) Predicted co-targeting strategies in SkMel133 cell line.DOI: http://dx.doi.org/10.7554/eLife.04640.029

Paper: PMC4539601
